Paper: PMC4634717
Source: Rummagene, which extracts columns of genes from supplementary tables. Genes are given as human symbols even where the study used another organism, and not in the table's order.

Column: 12863_2015_289_MOESM5_ESM.docx-0-In_or_Nearest_Gene
Genes (33): ADCY9, BDNF, CADM2, ETV5, FAIM2, FANCL, FTO, GNPDA2, GPRC5B, KCTD15, LINGO2, LRP1B, MAF, MAP2K5, MC4R, MTCH2, MTIF3, NEGR1, NPC1, NRXN3, NUDT3, POC5, POMC, PRL, PTBP2, QPCTL, RPL27A, SEC16B, SH2B1, SLC39A8, TFAP2B, TMEM18, TNNI3K

Column: 12863_2015_289_MOESM3_ESM.docx-0-African_Americans
Genes (15): ADCY9, ETV5, FTO, GNPDA2, LINGO2, LMX1B, MAF, MAP2K5, MTCH2, NRXN3, NUDT3, PRL, SEC16B, SH2B1, TMEM160

Column: 12863_2015_289_MOESM4_ESM.docx-0-Hispanic_Americans
Genes (28): ADCY9, BDNF, ETV5, FAIM2, FANCL, FTO, GNPDA2, KCTD15, LINGO2, LMX1B, MAF, MAP2K5, MTCH2, MTIF3, NEGR1, NPC1, NRXN3, NUDT3, POC5, POMC, PRL, PTBP2, RPL27A, SEC16B, SH2B1, TFAP2B, TMEM160, TNNI3K

Column: 12863_2015_289_MOESM2_ESM.docx-0-European_Americans
Genes (33): ADCY9, BDNF, CADM2, ETV5, FAIM2, FANCL, FTO, GNPDA2, GPRC5B, KCTD15, LINGO2, LMX1B, LRP1B, MAF, MAP2K5, MTCH2, MTIF3, NEGR1, NPC1, NRXN3, NUDT3, POC5, POMC, PRL, PTBP2, QPCTL, RPL27A, SEC16B, SH2B1, SLC39A8, TFAP2B, TMEM18, TNNI3K
